Paper: PMC8088757
Gene lists read by software from the paper's tables and supplementary files (Rummagene). Names were converted to human gene symbols, whatever the organism studied; row order is not kept.

Column: 705_2021_Article_5070.nxml--Gene
Caption: The human ACE or ACE-1 gene is located on chromosome 17q**2**  Human genetic polymorphisms related to the outcome of infection with SARS-CoV-2Viral attachment and entryACE2rs4646116,rs267606406,rs143936283b) Converts angiotensin II to angiotensin 1-7TMPRSS2rs77675406, rs713400, rs112657409,rs11910678rs2070788, rs383510,rs464397,rs469390Immune responsesTLR3rs3775290,rs3775291IFIH1CCR5IFNL4Other genesDBPDPP4VKORC1
Genes (9): ACE2 CCR5 DBP DPP4 IFIH1 IFNL4 TLR3 TMPRSS2 VKORC1
